Paper: PMC10551444
Gene lists read by software from the paper's tables and supplementary files (Rummagene). Names were converted to human gene symbols, whatever the organism studied; row order is not kept.

Column: DataSheet_2.xlsx-Table_S1-protein
Caption: Click here for additional data file
Genes (737): NID2, FTCD, LGALS3, PRTN3, KIAA1549L, SEMA4C, PON1, EBI3, ESAM, PCSK1, REG3G, SIGLEC6, CNP, WFDC1, SNCA, FLT4, PIP, SPOCK2, KYAT3, FKBP7, PSMB1, GFRA2, CST7, CCNH, GZMM, KLK10, LRRC15, CA6, FRZB, PTGR1, FGFBP3, AGT, GRN, MFGE8, PLXNB2, GREM1, CRLF1, LILRB1, POGLUT1, LRP8, SEMA3G, GPC5, RGMB, DKK1, IL17RA, FCRL6, ORM1, NTN1, DLK1, HP, RETN, CDON, C1QTNF5, DNAJC30, TFF1, COL18A1, TYRO3, CD33, FCRL3, RAB6B, F13B, CFI, CCN6, ADAM19, FCGR3B, HPGDS, SERPINF1, DUT, CCL18, IL36R, IL6ST, CROT, PDE5A, DKK3, TNFRSF11A, AHSG, IDUA, NRP2, LRP11, TF, GRAMD1C, MATN4, PRSS57, SULT2A1, NEO1, HSP90B1, PSMD5, GNRH2, RET, CD14, CPZ, CREG1, CTRB1, IL11RA, CA8, F11, TYK2, FGL1, ART4, THBS4, SECTM1, B4GALT6, PGM1, SCUBE1, UXS1, APMAP, SFRP4, RRM2B, PEBP1, LRRN1, PCDH9, PRXL2A, IL16, CFHR1, LILRA5, GLO1, AKR1B1, ENTPD1, C1QL1, FGFR3, CHST9, CCL16, PCOLCE2, VWC2, GLTPD2, POFUT1, APOH, CAPG, SEMA4D, PSG4, CRYZ, DPEP1, CD300E, CYB5D2, UNC5D, CHL1, HSD17B14, PSAP, KLK13, CPNE1, PPID, IFNLR1, IL17RD, PI3, QPCT, CNTNAP2, ITIH2, HS6ST1, TMEM190, SPOCK3, MYORG, IL5RA, OAF, TIRAP, CCL3L1, GLRX2, UCMA, TAPBPL, DEFB104A, CCL23, PSG3, SCG3, CST2, LILRA4, CCL25, CRISP2, APOL1, PDCD1LG2, CDH11, VSIR, C1orf56, ENDOU, IDO1, CSF2RB, CFHR5, CALCOCO2, DEFA1, ADIPOQ, MAPK13, CCDC126, BPI, NQO1, DSG2, NLGN2, PYY, WFIKKN1, MSMB, POGLUT3, BPNT2, IL1R1, DYNLL2, MTRF1L, CBR1, APOA1, CXCL16, SERPINE2, CNTFR, ARFIP1, TNFRSF10B, XXYLT1, CST6, NPTXR, GNPTG, HPX, IL1RN, APOB, PLAT, PLA2R1, PKDCC, GP1BA, LAG3, CYTL1, RNASE4, POFUT3, HDHD2, LMNB1, EGF, IFI16, NEGR1, RNASE3, METTL24, FAM3D, PF4V1, CNTN1, PDGFD, TCN2, TREM2, MANSC4, QSOX2, CASP3, CD177, MMP10, ACHE, RTN4R, RECQL, RNPEP, HSPB1, CA10, ASIP, NFASC, FCN2, ART3, SMOC1, BPIFA2, KNG1, SELP, SUPT20H, IL15RA, ACP5, LGALS9, MMP1, DLL1, CDCP1, DPP7, DPT, UST, CACNA2D3, PRDX6, F10, PROK2, BTD, LEPR, TREM1, RSPO4, OAS1, NTN4, CTSF, ERLEC1, PRSS22, ALPP, IGFBP7, ADH7, CRELD1, CLIC5, CTSS, PGLYRP1, CD8A, TMEM132A, SHANK3, MAN2B2, CRHBP, VWA2, MANSC1, TIMP4, TMEM132D, EMILIN3, GFRAL, LSAMP, CFH, FAM151A, RNASE1, AMY2B, NOG, OLA1, INPP5B, GPNMB, NUDT9, LANCL1, PLG, GSTM3, COLEC12, AMY1A, MGAT2, CXCL6, JAM3, PDCD5, CPQ, PATE4, NMB, PPA1, CPXM1, ISLR2, RFESD, PPIL1, TIMP3, CNTN5, C3, CHRDL2, B3GALT6, PTHLH, SRL, ANGPTL1, CBLN4, IFNAR1, OSMR, NQO2, IGLL1, SPINT3, ZG16B, GSTO1, SERPINA11, PCSK9, AOC1, IGFLR1, PTN, HBZ, CLEC3B, SIRPG, ST3GAL6, KLK8, COL15A1, B3GAT3, THBS2, AZU1, C7, SPINT2, ALCAM, QSOX1, NT5C, LGALS3BP, NTM, PCYOX1, REG1A, BOC, ACP1, FLRT3, RNASE6, SPATA20, SCARF2, POSTN, XCL1, SLAMF7, LRP12, SIGLEC7, RPN1, SERPINF2, HGFAC, GNLY, DCBLD2, RNASE2, CDNF, IL7R, CA13, COL6A1, NPTX1, CSF1, LGMN, CBR3, PIGR, TYRP1, MGP, SHMT1, SMPD1, PCOLCE, IL27RA, RARRES2, FSTL1, TREML1, CTSD, ICAM5, LCT, RMDN1, WARS1, CD300A, EPHA2, CA1, MRC2, PLAU, ARHGAP1, CLEC11A, ECH1, CPB1, CRISPLD2, NRP1, CCN2, TGFBI, OLFM1, ARSB, SPINK2, SHBG, DEFB1, LRRC4C, NAAA, C5, GHR, ADAMTS13, NPPB, NAGPA, BTNL8, SEMA5A, ASPN, PRCP, PPT1, B3GLCT, CHST12, REG4, ALPG, CPA4, H6PD, FN1, SIRPB1, GP6, FAM20A, S100A4, KLRB1, RBP4, GSTP1, RGMA, ST6GALNAC6, FCGR2B, CD5L, PSAPL1, TXNDC15, LGALS2, CA3, TGFB1, C4BPA, VEGFA, QDPR, VEGFC, PXDN, PREP, CCL4L1, LGALS4, MMP7, WFIKKN2, TCN1, GSTA1, SPINK6, PLA2G2A, POMGNT2, CLMP, B4GALT2, LIPN, FABP1, TEPSIN, LPA, PTPRU, MGAT4B, SLITRK3, NELL1, UNC5C, APCS, IGFBP5, FCRL4, CNDP1, MANBA, IL10RB, LYVE1, ADAM22, CLEC12A, PLXNA1, UROS, IL17RB, HPSE, THSD1, PZP, CCL15, PDGFRB, ACE, PENK, CEL, B3GNT8, CRP, DNER, CCL5, LILRA3, ST3GAL1, PDIA3, CPM, CD200R1, ULBP3, TPST2, CST5, DKK2, LMAN2L, HAVCR2, SFTPB, IL18RAP, ASPH, TNFRSF19, SPON1, SIGLEC14, MBL2, COCH, GSN, LAMC2, ADM, SIGLEC12, MXRA7, ETHE1, NPW, VIT, FUT5, UGT1A6, FBLN1, CLPS, CCL8, IL12B, IL1R2, GALNT16, F7, ALDH3A1, BPIFB1, ERAP2, LILRB5, RIDA, CST4, ENPP5, IL23R, MANEA, CNTN4, ATP1B2, GKN2, RSPO3, OBP2B, ADH4, CD48, EDAR, SPARCL1, ICAM1, ADA2, PEAR1, LRIG3, MIA, C1QTNF3, CKM, MAN1C1, AKR1C1, KIAA2013, FCER2, FETUB, SWAP70, GGH, AFP, TIMP2, CBLN1, OLFM2, ADH5, NPNT, SIGLEC9, AFM, EPHB2, MMP12, SVEP1, PIANP, LECT2, GDI2, EFEMP1, CD7, CPB2, ESD, TNFAIP6, ANG, EPHB6, ITIH5, CSGALNACT2, PLEKHA7, NCR1, ADAM23, CLN5, AP1G2, DSC2, LRPAP1, FGF2, PPIE, CXCL11, CTSB, MCAM, PNLIPRP2, NAGK, CCN4, IL18R1, ENTPD5, KDR, EVA1C, NCAM2, ADAM12, PLAUR, CCL4, CHIT1, SPINK1, TNFRSF6B, FAM3B, SCARF1, TEK, FCRL1, TMEM106B, NCAM1, QPCTL, SEMA3C, BCAN, GPC1, CCN5, CRTAC1, ECM1, OXT, GPX7, IGDCC4, C9, ACP6, APOA5, FMOD, GAA, TREML2, LHB, CD55, SPON2, PDIA5, CTSC, GLCE, CP, NMRAL1, WFDC5, CLEC1B, FAM171B, RELT, IL7, CLEC4C, IL1RAP, IL18, MFAP2, C1RL, PDLIM4, C1QC, PGLYRP2, ICOSLG, CREB3L4, MMP9, APOBEC3G, S100A7, MAN1A2, HDGF, APOF, FUT8, SPINK5, BST1, CNTN2, SERPINA4, ROR1, CXCL10, IL12RB2, LILRB2, PTGFRN, VAV1, CD274, UBASH3B, PCBD1, NUDT12, CD59, FUT3, LY9, MANF, AKR7A2, CD300C, CTSH, SEMA3E, CCL27, AKR1A1, CRTAM, TYMP, ENPP7, ERO1B, PAM, LILRA6, B4GALT1, CFHR4, SOD3, SERPINA3, DBNL, FCN3, OSCAR, SERPINA1, GALP, RARRES1, HIBCH, ADGRE2, ERAP1, FCN1, SELL, SURF1, PLXNC1, LEAP2, MMP8, MTHFS, ISG15, PTGDS, IGF2R, FLRT2, CST3, MAPKAPK2, CCL14, TMEM132C, GFRA1, GP5, NTNG1, LBP, CST1, SIRPA, TPST1, TIE1, MPO, NTRK3, KLK7, GNMT, SELPLG, FAH

Column: DataSheet_2.xlsx-Table_S5-Gene_Name
Caption: Click here for additional data file
Genes (14): IL5, PTGDR2, GPR183, ITPR3, CHI3L1, FCER1A, GATA3, IL5RA, IL17A, TSLP, CCR7, CXCR2, IL13, IL7R

Column: DataSheet_2.xlsx-Table_S6-Gene
Caption: Click here for additional data file
Genes (5): PDLIM4, ICAM1, ADAM19, IL1R1, ECM1
